Paper: PMC13601743
Gene lists read by software from the paper's tables and supplementary files (Rummagene). Names were converted to human gene symbols, whatever the organism studied; row order is not kept.

Column: BRB3-16-e71771-s001.docx-2-Gene
Genes (15): SOD1 UBQLN2 CHCHD10 TARDBP NEK1 TBK1 KIF5A FUS VCP OPTN VAPB PFN1 C9orf72 ANXA11 HNRNPA1
